Paper: PMC4545965
Gene lists read by software from the paper's tables and supplementary files (Rummagene). Names were converted to human gene symbols, whatever the organism studied; row order is not kept.

Column: v1.xml-TABLE_2-Unnamed_0
Genes (7): MMP2 MMP3 TIMP1 TIMP4 MMP9 TIMP3 MMP8
